Paper: PMC4467155 (part 1 of 2)
Gene lists read by software from the paper's tables and supplementary files (Rummagene). Names were converted to human gene symbols, whatever the organism studied; row order is not kept.

Column: oncotarget-06-5369.pdf-3-WNT_pathway_genes
Genes (27): WNT2, HOXB6, SLC8A2, SLC35C1, BMP6, LHX9, HLX, HOXB9, SLC5A5, TCF3, MEIS1, SLC19A1, KCNA4, MNX1, WNT16, LHX4, KCNK6, KCNC3, KCNN3, KCP, KCNN1, LHX1, KCTD15, HOXA3, HOXC11, SLC17A7, KCNG2

Column: oncotarget-06-5369.pdf-4-NOTO
Genes (6): SIX3, UNCX, CUX1, TLX2, EVX2, EN2

Column: oncotarget-06-5369-s003.xls-8GSCs_K27_annotations-Unnamed_2
Caption: genes that contained H3K27me3 peaks in at least 4 of the 8 GSC lines (**Supplementary Table 3**)
Genes (2448): GPR12, PNOC, SALL1, PKDCC, GATA5, TLX1, POU2F3, WDR93, FOLR2, GFRA3, ATP4A, COL13A1, EGR4, NR5A1, SOX14, TBX5, TLE4, ALOX12B, ADGRL1, PODXL, ROBO3, CNTN1, PDZD8, CALCOCO1, ABCF2, KIF1A, CALML5, OBSCN, CYTH4, FAM194C, KCNT1, GDF7, NDUFV1, GALC, SP8, SEC14L4, KNDC1, HES2, KCNK4, NPHS1, PAH, GP5, CD82, TACR1, KY, TBX21, CYP26A1, PPP1R42, TFAP2A, CRHR1, ALMS1, ASGR2, CRYBB2, PDGFRA, ABLIM2, AMER3, ALDH1L1, ZBTB8B, C1QL2, FCN1, PKLR, DISP3, ZNF683, PAX7, SEMA3E, PRSS22, KIF26B, ARHGAP30, RSPO1, SLCO2B1, RAB19, SCAF4, PILRA, NRP1, MYEOV, ANO9, DYNLL2, ZNF507, PNPLA5, CIMAP2, EFCAB3, TTC22, DMRT1, RTP1, SEMA4F, TCHH, TNS3, TNFRSF1B, PRDM12, PTPN3, DHX58, CCND1, TBXT, BIN1, ARL5C, NOX5, HTRA3, MMP9, TMEM45B, POU2F2, HS6ST1, PDE9A, UQCRFS1, TCF3, TLX3, LCNL1, PHF21B, CHST15, ACSL6, NKX2-8, OLIG1, FBXO5, ITGA9, LRFN1, POU4F3, VSTM2A, ARK2C, DLX5, OTX2, EFNA3, LMTK1, PIEZO2, DRC5, GSDMA, WDR86, MYL2, SLC52A3, DAGLA, CHIT1, TPRA1, GRTP1, ADGRE2, IL20RB, CIBAR2, DAPK1, KLF4, HELT, KCNA5, MEX3B, TRPV3, SLC17A7, GRIP2, FUT5, ALG10, DSP, BARHL1, NBPF15, PSMC1, PDE6B, PGLYRP2, CECR2, ESRP1, LAPTM5, STK35, UBE2QL1, TPO, PARM1, RPL38, KLHL24, LTF, KALRN, SLCO5A1, NXPH3, PRSS33, SPRING1, SMARCE1, AEBP2, SYT3, DYSF, SCN2B, CYP11B2, MLXIPL, ALX1, HPCAL4, DICER1, ASB1, TMEM72, ARHGEF10L, ASIC1, CHRNA4, PITX2, CLEC2L, CHGA, PDE2A, CCNG1, UBD, ANKFN1, ABR, NPPB, EPCIP, KCNIP3, CENPA, PTGR1, RBM19, MS4A15, C4orf50, CDA, HOXC11, HECW1, UNC45B, PCSK6, NTNG2, LY86, HMX1, DLL3, RPRML, KRT80, DNAJB8, CAT, ACTL8, RBBP8NL, PSEN1, RGMA, LRRN2, KLF1, IRF4, SVOP, NEFH, CKM, DLD, HOXC12, CDX2, BHLHE23, PAPOLA, KCNJ4, MUC6, BIK, SPSB1, FOXL2, COMP, RPS6KA1, THSD7B, LCN9, SEC14L3, SCN4A, ONECUT3, GRIK3, PTPN11, KMT5B, TFAP2C, FFAR3, LARP1, SCN5A, TP73, PTPRN2, CHRNA1, PDPN, MELK, PTPRU, MYOC, RDH8, PLEKHA7, CBLN2, CYP1A1, MYH11, COL27A1, ABHD5, PADI2, ATP8B3, LMX1B, FAM89A, ARHGAP8, CTNNBL1, EOMES, LIMS2, PLB1, PROK2, PEX2, ADCY4, HDAC11, SYN2, PRLHR, SHQ1, SLC17A6, ADRA2B, KRT25, VGLL4, RHPN1, JAKMIP1, PKP1, CNPY1, PHACTR3, ZNF792, ESPNL, HPN, DNAH17, EBF3, KISS1R, ASPG, KRABD3, ANKRD30BL, PRKCB, CPLX4, SLIT2, NUB1, NPTX1, MED27, CREG1, C20orf204, SLC22A16, SCRT2, FBXO11, TNRC6C, FHL2, TRPM4, EBF2, MMEL1, CSNK2A1, WIPF3, S1PR3, NEUROD1, INHBB, ABCG1, SERPINA6, CDH15, ST8SIA3, CDC27, ALX4, SLC4A1, CYS1, MGLL, MRGPRG, TAS1R2, C1orf94, SLITRK5, CHST13, RALGAPA2, KCNH6, GRIK4, ICOSLG, RIPK4, LZTS1, ISM1, ANO6, TLE3, TSPAN10, GFI1B, EBF1, KCNK9, INPP5D, CDK5R2, NUGGC, HLA-DOA, NKX3-2, PLEK2, UNCX, ADGRD1, DNAH10, CLDN9, IL10RA, NXNL1, SLC13A2, AKAP1, NCF4, IGFL4, CHD5, ACSF3, HTR1E, MACROH2A1, JPH3, MUC4, CACNA1S, CRHR2, NEK6, UNC5B, COL20A1, TNFSF8, DNAI2, SLC24A4, CRTAC1, PCSK9, CATSPERD, ADCY8, RETN, RNF39, SURF6, TTLL10, NEUROG3, BLK, ZMAT4, LYPD6B, CNDP1, FRMD1, PTPRN, SSTR2, KLHL29, KRT71, SPATA31H1, FGF19, MYOCD, FGF17, PIGZ, NCAN, CLSTN2, TSHZ2, CD8A, PPY, DRD2, LY6H, JAKMIP3, HAP1, DYNC2I1, FSTL4, ARHGAP9, TLX2, SCNN1B, PCP4, OSR1, KCNH5, NKX2-5, TMC2, ITGB2, TWIST2, CCDC3, RCSD1, MAFB, AKR1B15, LSM3, GAPT, TRIM27, CA4, MAP2K3, HLA-G, CRACR2A, SBSPON, PDE4C, KCNJ12, EEF2KMT, IHO1, GPR78, ATG101, NPBWR1, BAHD1, LIN28B, UMODL1, SLC7A8, UBE2I, GRID2IP, LARGE1, TRIM71, BAHCC1, PTGS1, CD83, KRT8, PLEKHN1, TMEM132E, DLGAP2, C16orf82, UCK1, SPNS3, HRH2, FTO, TNNI1, VWC2, DQX1, MINDY3, GPR50, DENND1C, EBF4, ADCY9, RFX8, TNFSF15, ZMYND8, CTNND2, VSX1, RLF, PLCB1, ZNF467, DSCAM, DLGAP4, ZNF710, PDGFA, CAMK2B, KCNC2, CLPSL1, ESYT3, HFM1, TEKTL1, DNAH8, IQCF6, DAB1, ROR2, MN1, CCNE1, SOX8, WNT9A, CACNG3, LGR5, SAP130, TBX20, SLC39A3, IER3IP1, NLRP6, ADCY5, CEBPA, NKX6-1, PRDM11, GRIN1, FOXQ1, HOXA3, OTOF, PAX1, TNNT1, FLVCR2, ZNF541, DHCR7, RIMKLA, OTUD7A, CBLN1, PLXNA4, INAVA, IL10, RRAGC, KLK4, TRIM29, M1AP, DIO3, SP7, TMEM59L, TFF3, MYL3, FOSB, GABRB3, SBSN, COL26A1, PRR5, CYP4F22, SLC6A11, GABBR2, GPR83, ACTA1, SHISA7, PRMT8, BRF1, NPAS4, RBPMS, CASR, SH2D3C, TTBK1, SOX7, KLHDC7A, PIWIL3, NOTCH4, CBX4, PTGDR, SLC22A8, F11R, CD7, COL15A1, SLC38A8, RAP1GAP, SGSM1, GRP, KRT73, TMEM132C, BMP3, GINS3, RAD23B, PDE4A, IL18RAP, TNFRSF13B, GADD45G, PARP1, FEV, SH3GL3, FAM81A, SP100, ALOX15B, MYO15B, SFRP2, ADAP2, CYTH1, REEP1, EDAR, CDKN1A, SH3PXD2B, EEF1A2, TRAF3, TMEM255B, EVI5L, KCNK3, CRYM, THBD, TRNP1, TFRC, TOGARAM2, CLEC11A, WWOX, CALY, TRIP13, ATOH8, PITPNM3, EPB41L4B, SIX6, WT1, ALDH1B1, PXDC1, EXD1, ZBED4, LHX1, ACTG1, AMOTL2, CNBD2, SND1, ABT1, MRGPRD, WNT10A, LRP2, BPIFB1, NLRP12, INSIG1, SCNN1G, SIX2, ATP9A, MOGAT2, ALOX15, ANK1, BMF, SLC9A3, SLC22A11, PLA2G4C, OR4D2, PCSK2, ZSCAN18, ZNF251, LDLRAD4, HSD17B3, HEYL, TAFA5, ELMO1, PGA3, PRNP, RGS9, ZCCHC14, PDGFB, PEMT, JAML, PIK3R6, CLIC6, DSCAML1, EVX1, KCNA1, ALKAL1, SRRM3, FRG2C, SLC24A3, GJB6, CDH3, ESPN, SLC26A9, PBX3, CHRNB2, EFCAB8, TMEM54, KCP, RASGEF1C, SHANK2, ABTB3, CYP24A1, FOXF2, ADAMTSL5, CFAP69, SLC17A9, HTR1D, N4BP3, BCAN, PHOSPHO1, CNOT10, PRDM7, ZPBP2, ASIC2, KIF25, FSCN3, PTK2B, SPRED2, CXXC1, REN, UGT3A2, NWD1, NKX6-2, INMT, KASH5, DLX3, PLXNA1, OLIG3, VIPR2, TRIM63, RALY, NSG2, FOXR1, CDH4, EFCC1, IRAG1, NOTUM, CNTROB, MED15, XXYLT1, EIF5, C20orf141, CLDN14, TCERG1L, IGLL1, PPP2R3A, VWA3A, VWF, MTNR1A, ZNF831, C11orf21, TMEM63C, CIROZ, CHRND, CD3D, SLC19A1, TOP3B, HS3ST2, RRBP1, TNFSF11, TNNT2, SELENOK, WFDC1, EXOC6B, TMTC1, CACNG8, NXPH1, CPNE7, TRPM2, KCNN2, MYOD1, ACTL6B, YTHDF1, MUC5B, SRCIN1, LAMP3, ATF3, CHMP4B, PSMD14, GCOM1, HNF4A, KCNJ6, FERD3L, LMO2, IL17REL, SLFN13, FOXL1, CPLX2, GUCA2B, ATP2B2, MKI67, SLC7A10, PRAC1, MYOM2, PPP1R1A, UACA, LINGO1, TEX44, EGFL7, PPT1, ACTN3, RPTOR, CRLF1, NCOA5, CACNA2D2, LY6K, MTX2, OBP2B, GPR6, ZNF595, TDRD10, PPP1R16B, RXRA, GALNTL6, HLA-E, DDC, HTR3C, IRGC, BRD1, DCLK3, FOXF1, NELFCD, URI1, CCDC174, CLINT1, GNG7, ISOC2, RGS3, PALM2AKAP2, LARS2, ZIC3, SPATS1, MROH7, SEC11C, RABAC1, SH3BP5, DNMT3L, HERPUD2, IRF5, CTTNBP2NL, PROP1, MEGF6, PYY, TESMIN, TMEM260, ALPG, PSMG1, PAX5, SHANK1, ZBTB16, LMOD1, YPEL5, CFAP144, WBP2NL, MNX1, SETD4, FGD5, FAM43B, CFAP263, DRC8, SLC6A4, CD14, UBE2F, PTCH1, CNFN, SLC25A28, ELFN2, PCK1, TBX18, RNF43, SLC36A1, KDM8, DEGS2, IL17F, CACNA1E, PDE1B, TMEM250, RP1L1, CIBAR1, SEMA5B, SLC18A2, ECE2, FGD3, DEDD2, ZDHHC22, LBP, DNPEP, NPPC, GJB3, TEX29, PRODH2, ARHGAP45, ADCYAP1R1, OVOL1, GRB7, TENT5C, MLN, FABP6, GALR1, IGF2, BARX2, COL14A1, CHD1, PHOX2B, NELL1, CIDEA, TNIP3, RTBDN, PRKCZ, STX2, WNT2, CACNA1B, PALM, GJD2, ZMYM1, CIMIP1, SYT8, UXS1, PPP1R1B, TINAGL1, SALL3, SGCG, EMILIN3, GJB5, NECAB2, TMEM37, HAS1, FGF9, SHF, ASTL, ISLR2, S1PR5, NUP210, ADIPOQ, SYT5, LHX6, TINCR, WDR4, RHBG, NRN1, COL23A1, SLC5A5, IRX1, IRX6, ARFGEF3, PRSS36, RASL11A, SLC30A1, IGFBPL1, DLX4, ARID1B, EPPK1, TAC4, GPR4, NKX3-1, CDH5, DYRK1A, ETV3, TRPC7, HPSE, CNGB1, GRIN3B, ZBTB7C, PREX1, DMBX1, GABRD, NRXN2, GIMAP8, SLC26A5, RAET1L, HTR3A, ATG4D, SLC9A5, KSR2, NAT16, ITGAX, SULF2, FOXD2, KCNK5, SYN3, COL11A2, PLA2G4E, GPR160, BRSK2, DDHD1, CLPTM1L, POU4F1, SMPD3, RAX2, ASCL2, NEFL, LANCL2, SETD3, NRG2, COL22A1, SLC2A10, GSE1, TRPM1, STUM, ITM2C, WNT3, TGM7, POU4F2, CD72, ISM2, NUDCD3, SLC26A3, FUT1, CCKBR, MAP9, PTGIS, SLIT3, FAM20C, KDF1, MYO7B, CCBE1, KLHDC7B, KDM7A, VPS37D, CAMKMT, METTL22, SAMD11, THPO, RALYL, VWA5B2, TMEM33, PRELP, DUOX1, LEP, CBX8, MYT1L, C14orf180, VAX2, PADI1, LIN28A, AIRE, LRRK1, CTCFL, HRK, BDNF, FOXP4, MORN5, TNKS, BUD13, LBX1, WIF1, ETS1, PRDM2, ADA2, LRRC71, PINX1, CARD11, FADS6, BEST1, AACS, MKX, SHISA2, PRSS41, ACOT11, AADACL4, WSCD2, MUC17, FUT8, CSNK2A2, SCRT1, EEPD1, NACA2, DTNBP1, IHH, GFPT2, CAMK1D, PEBP4, FZD10, ARRB1, EXOC3L4, GPR149, CYP3A43, VSIG2, NUDT14, ATRN, SPNS2, ITIH5, C5AR1, FOXE3, UTS2R, PVALB, CRABP1, NXPH2, C1S, BDKRB2, LCN10, LRFN2, AP1M2, PRSS21, TSPEAR, CARMIL2, TRIM31, PIK3R5, DPP9, SLC30A3, ZMYND15, SGIP1, SKAP1, CYP1A2, FLI1, SLITRK3, ALG10B, BCL6B, AUTS2, AQP8, HCK, DKK2, UBE2V2, ANO4, ZBTB40, DMKN, SLC32A1, SCUBE3, R3HDML, RYR1, ICAM5, P2RX5, CDH10, TMEM121, TRARG1, LMO3, ABCC8, DDX6, TRPA1, DMRT2, NNMT, TMEM40, PPFIA1, PTH1R, MYO15A, CHD9, ZFYVE28, MED13L, ETS2, ECRG4, FOXB2, LAD1, NUP50, PRKCG, SULT1C4, XKR7, THRB, SYT7, NME8, SNAPC1, QSOX2, COPS8, AVPR1B, CLIC5, NFATC1, NPHS2, MTUS2, KCNG4, NRARP, B3GNT3, SRC, VPS37C, PHOX2A, ULBP1, TMEM114, EPHB3, VPS33B, PROKR2, TOX2, OR2AT4, BNC2, SGPP2, PRDM14, RFLNA, VIPR1, MMD2, IGFL1, C12orf75, SLC22A23, LMBR1, CD300LG, CYP2F1, AZU1, SEMA4D, MAN2B2, CASZ1, TUBGCP5, SYT6, CSMD3, LRFN3, C5orf15, ZNF718, RPP21, RNF220, CPXM1, PRIMA1, ATOH1, GAL, NTM, LHX2, RGL3, TMCC1, TBX1, DACT2, SLC13A5, PMEPA1, RAMP3, COL18A1, FBLN1, BAIAP2L1, TESC, FBLN2, CATSPERG, KCNK13, EGR3, CSF1R, PDZD2, SLC35H1, ZAN, RPRM, CHRD, SLC6A12, OPRD1, CEACAM21, TMEM215, CD40, SUSD5, SYF2, CRYAA, STK31, ASTN2, KRT72, MYT1, CNGA3, BARX1, JAK3, SLFN12L, CAB39, KIF12, C12orf42, KCNG2, ENPP7, PLLP, B3GAT1, TCF15, ZNF160, ZNF273, PADI6, CYLD, SCRIB, LRRC3, RUNDC3A, DLX2, NOC4L, CCDC102A, CPAMD8, NOD2, EVX2, DNAH5, CIB4, ZDHHC14, EZH2, KCNG1, CHST8, IFNL3, FGF18, KCNK10, PADI4, HS1BP3, WNT16, IGSF21, BICDL1, P2RX2, MEIOB, CLEC4G, NID1, KCNC3, GRM1, NCS1, MC2R, ADRA1A, MECOM, CCM2L, HPSE2, CHURC1, ABCC5, TRIM67, GDPD5, FOXA1, CHRDL2, C5orf22, IFT22, BEAN1, TRIM15, NTF4, DNAH12, ESRRG, CELF4, AGXT, CATIP, CD9, CBLN4, FTH1, CLCN1, PDYN, FOXK1, KLRG2, ADRA1D, RYR3, ABCA4, TES, EN2, TNFRSF11A, GLRX3, SLC30A2, HVCN1, ZBTB34, IQCF3, PDCL3, CFAP77, GCGR, RFX6, TSPAN9, SOX11, SPMAP2, SMTNL2, GGTA1, FAH, DMRTC2, CBX6, NOS1, MEIOC, ZFAND2A, EXOC3L2, SLC38A4, BCOR, GPRC5C, HOXB13, SLC6A6, C2, CELF3, SLC6A2, CCL1, URAD, NFAM1, KCNQ1, OLFM1, CPEB1, KIF19, SARDH, WSB1, PGBD5, SERPINA12, ESR1, BTNL9, C3orf22, PAPOLG, OR4D1, CDH16, FOXA3, ELFN1, UPK3A, PITX1, ROPN1, IGFBP3, C1orf210, NTRK2, FA2H, LHX9, HS3ST3B1, NXNL2, GSC2, LHX8, WNT1, CCL24, PLK5, GATA2, KLK10, SYT2, NTSR2, CCDC167, TTLL11, CRISPLD2, FEZF2, NCK2, FMOD, ACVRL1, NMRK2, SLFN11, MTMR14, SLC12A5, IGF2BP1, STOX2, SNED1, PAX2, BRD7, HLA-B, USP12, PRDM13, ST14, NPEPL1, BMP4, HCN4, ACOXL, ADAM11, LCK, KANSL2, NLRP1, CDH23, IER5, KCNA2, EMC10, CACNA1H, NKD1, ZNF691, TMPRSS2, AJAP1, SPON2, SPATC1, C1QTNF8, CCSER1, FER1L6, CLDN7, CNTN6, MMP25, SIPA1L1, MYO1H, HBM, SACK1F, C1orf216, CRMP1, FAM43A, PRTN3, TAFA4, MYRIP, NMUR1, KIT, SPMIP9, KRT14, HLA-F, PROK1, FBRSL1, GPRIN2, PRSS38, SIK1, SLC46A1, PARP12, RASD2, CABP2, NEUROG1, RSPO3, RALGPS1, CAMTA1, FRAS1, SMIM21, CARTPT, CCDC27, GALNT12, ZNF717, CHRM1, RBFOX1, RXRG, ADCK1, PCP4L1, HLX, OPRL1, TAS2R40, EHF, ZNF648, ST6GALNAC1, PPP1R26, MAL, MAJIN, GRM4, ADGRB1, KCNA7, SEC23IP, ASB10, FAM3B, ARHGEF4, WNT6, PARP8, SYNDIG1L, TFR2, GLIS1, GAS2L2, CHRNB4, RASAL3, EMC7, YBX2, JAG2, HNF1B, GIPR, ERICH1, ADA, REM1, RCAN3, PRKCH, MRPS24, MACROD2, SFSWAP, CBFA2T3, RAB12, FGF21, SYT13, CMPK2, BPIFA2, EPOR, SLC6A3, DIPK1C, STK33, UCP1, GAS7, DUSP15, TENM2, DHH, BPIFB6, FBXO17, ARHGEF18, GUCY2D, CWH43, TFAP2B, PRRX2, LHX4, OCA2, FKBP4, ZNF707, PRUNE2, GALNT18, CCDC66, USP14, CDHR2, PIGG, KISS1, MVK, SAG, CCDC69, SRL, FAM53A, WNT11, ZNF618, CNR2, PRKAR1B, MYOM3, SYCN, ITIH3, CABP1, TRABD2A, CACNA1D, SIM1, DIP2C, SYT10, PCBD1, RYBP, PPP1R13L, LGI3, OSBPL7, BARHL2, XPA, SSTR1, CEP85, NR2F2, BCL11B, CYP26B1, PLD4, GPR32, KCNC4, KCNK1, PHB1, TSPOAP1, FOXA2, CD70, KRT86, CLMB, PPP4R2, CD6, SHANK3, YPEL2, KCNB2, SHB, GPR142, AGBL4, FGF3, SUGCT, TFCP2L1, HOXC13, SHISA3, ACER1, THY1, IFNLR1, NXPE2, N4BP1, BEGAIN, LSP1, NEUROG2, TAL1, ADRB3, EPOP, CLMN, RTP5, DUOX2, GSG1L, RPS6KA4, SLC29A2, OTOS, METRNL, MGMT, NOS2, TNXB, ENTREP2, PEX10, TMPRSS3, MFSD6L, FBXW12, BHLHA9, RMI2, KCNK12, CHAT, SCAND3, POM121L2, IL27, CDCA2, WNK4, BHLHE22, APOE, PLCG2, WNT5A, SHISA6, PPP2R5C, CALCR, THBS2, IFNL2, KPNA7, ADAP1, RARRES2, GALNT9, BPIFB4, ABO, HAND1, FEZF1, ITGAM, PEPD, ADCYAP1, UBL4B, CCND2, ZZEF1, FOXL2NB, BICDL2, SRD5A2, CELSR1, RNF17, KCNQ3, TSHZ3, EGFLAM, SUSD4, ABI3, MAFA, IRF2BP2, HRH3, ANGPT4, RTN4RL1, ZFPM1, SNRNP40, SPOCK1, MYH6, WNT3A, GNS, MAPK4, CACNG2, CCDC197, ZFP41, SP140, WNT8A, C6orf132, SLC9A2, CXCL13, TNR, NTN1, ATG9B, FOXI3, EXOC2, TAS1R1, PTPN5, CPZ, ISL1, OTOP1, OAT, ACSS1, INCENP, SSBP3, UNC5A, CMTM7, METTL4, H2BC13, GCKR, THAP12, ERBB3, TTLL6, OASL, DDX18, TBC1D21, RFX4, SLC60A1, WSCD1, WNT7A, DMRTA2, NCCRP1, GRAP2, GHSR, MRGPRE, KCNK6, MMP28, NEURL1B, CTDP1, POMC, AK8, CFAP65, CSF2RB, ADGRD2, MCF2L2, S1PR1, COL1A1, IQSEC3, SNX5, ADAM33, TRIM40, PPP1R14C, FAM180A, GRHL1, ZNF678, CD300E, UNC13A, TSNARE1, NPHP4, SDK1, HES3, PAPPA2, PAX4, PAQR5, MEOX1, SFPQ, OPA1, CHRM2, NTF3, SYNPR, EPO, SKOR1, ESRRB, LHX3, SLC35C1, SLC6A5, CHST1, EPHA10, ITGA11, COL5A1, PTPRM, SLC6A1, EPHA8, SLCO3A1, LITAF, GFRA2, ATF7IP2, DIS3L2, WNT4, NKD2, DLGAP3, MOGAT3, GALR2, CEP72, SFRP1, C1QA, ONECUT1, SEZ6L, EN1, MICALL2, KIRREL3, ECEL1, OR2S2, EPHB2, MPZL2, KLF14, ALPL, FGF10, TEAD4, ZNF469, GATA4, ANP32A, CEP295, ZC3H12A, DDX1, CCR7, DPP6, S100A7, SORCS2, CRH, NKIRAS2, GRHL3, PARP15, SMOC2, IDUA, NR4A3, ELF3, SMIM24, ZNRF4, FAM241B, DNAH2, PROC, ARPP21, H6PD, SLC22A7, FLRT2, GLI2, PFKP, LRRC15, CGNL1, CADPS2, CNOT4, GSDMC, ZNF621, GIPC3, TIAM1, TCF21, MYL10, SERINC2, FFAR2, PDE4DIP, FAM163B, EPAS1, EMP2, CFAP74, EYA2, SLC1A3, ACTRT2, SIGIRR, TIPE3, NRROS, ADCY1, NOS3, BANP, HTR3B, ADGRA2, PLEKHG4B, KIF21B, MEI1, CXCR4, KCNN1, CCK, DCANP1, HSH2D, KLC3, ACAN, SH2D4B, FMNL3, ZDBF2, MYBPC2, CCDC42, CUX2, SELENOV, CDH13, POU3F1, B4GALNT2, COL2A1, HOXA13, KNCN, LSR, MX2, XCR1, TSPAN18, NPR3, TMEM150B, APOBEC3A, KRT3, PGLYRP4, LHX5, RTL6, LMX1A, GALNT2, NFATC2, BANF2, VRK1, ACAD9, BSND, SPMIP8, FRG2, ADAMTS8, FKBP6, LYPD5, JPH4, RASGRF1, SCMH1, NDNF, ZNF232, EPS8L1, CLDN23, TH, ACHE, ZNF423, TNFAIP2, ADAMTS17, NKX2-1, MATK, ARHGEF15, CFAP46, CCDC63, MYO1G, DAP, SNTG2, PDX1, SEC14L5, TOP1, SPON1, KRT7, MARVELD3, IGFN1, ANXA2, VDR, ZNF599, GATA3, ACKR3, FBXO31, SLC6A13, ATCAY, PTPRS, ASCL1, HMX2, RAC2, ADRA2C, MINDY4, GLT1D1, AFF3, RFPL3, OR1F1, SHD, CSMD1, TMPRSS6, ACP7, SLIT1, B3GLCT, NINJ2, CREBBP, SEMA6B, NXN, ASCL4, TMEM132D, C16orf78, C17orf67, KLK13, RBX1, OVOL2, SMOC1, ALDH1A3, SLC8A3, NXPH4, SLC8A1, TULP1, WNT10B, PARN, KRT19, TNFRSF14, CYRIA, ATP2A3, CIMIP4, GFRA4, SP6, IKZF1, DLL4, TBX4, OPCML, FBP2, SLC5A10, DBH, BMP6, NPY, TMEM141, ALOXE3, NFASC, GSTP1, UBIAD1, PRSS16, RAB37, NR5A2, CRB3, TBX15, CHN2, ACE, MED13, CHD6, IRX2, GOSR2, HLA-DPB1, KLHL25, TBC1D22A, OSCAR, SEZ6, TMEM270, TFAP2D, DHRS2, STRA8, KCTD8, NKX2-6, KCNU1, ATP6V0A4, RNF186, IL2RB, ZCCHC2, PRDM6, NDUFA11, KANK3, SKAP2, CLDN3, ATP6V1C2, DOCK3, KLF15, AKR1B1, SACK1H, PKNOX2, KCNIP1, FAM178B, CTBP2, NPTX2, ZNRF2, KREMEN2, PAX9, KCNA3, MAST3, TMEM151A, ADM2, ULBP3, MUC2, IRF8, RIMS4, HS3ST6, FOXE1, CHRNA2, VWA5B1, CA10, SPACA7, DHX35, SHH, IFT27, DUSP22, SLC2A4, GPRC5B, NHLH2, GPR132, KCNH3, CLPB, RUNX3, PKD1L2, HTR1A, CCL22, TMPRSS4, ZNF703, SLC37A3, TMEM61, ARHGEF7, KLHL6, COPS7B, FNDC1, VSX2, GFI1, COPS9, SCTR, LAMC3, PTGER3, GRM8, GSX1, STT3B, TAC1, MGAT5B, GNAL, MATN1, IKZF3, UBE3C, ADAMTS2, CACNA2D3, CPLX1, MPPED1, DLG2, USH1C, GSC, CHMP6, ZFR2, SV2B, HS3ST4, SLC15A4, SLC6A17, CNTN4, TPCN2, TAF4, KAT6A, SOX17, PNPT1, TOPBP1, TTLL8, SCARA5, NKX2-3, NCR2, TSPAN33, RASGEF1A, PLEKHA6, HOXB1, ARHGEF1, MVB12B, OR2V2, CTIF, RPA1, EFNA1, FLT4, GPR139, RBFOX3, PEAR1, GALNT17, ALK, SMARCD3, RBBP8, TTC7B, FAM163A, ATP1A3, CUX1, PLPP2, APCDD1L, RRP15, TIMM21, ATP12A, FOXB1, MAP6, ITGAL, SLC25A33, KCNB1, PPARGC1B, GDNF, AVPR1A, PAIP2B, TBC1D3G, NOTO, C8orf74, VSTM2B, RASGRP4, FAM161A, BSX, ICAM1, MYCL, CDH22, NGFR, AMZ1, VPS8, KCNQ2, LOXHD1, TBX3, CAPN8, MRPL46, RAX, FBXO24, KRT18, NECTIN1, DNAAF3, KANK4, TMEM18, MAP1LC3B2, CCNO, KCNA4, PCBP3, CLDN10, SV2C, MUC12, SOX1, ARHGAP40, C3orf70, PACSIN1, AIRIM, PRRT4, DCHS2, EMX1, ST8SIA2, BCO1, RNF212, MEIS1, CYP2S1, IL21R, SLC7A14, COL6A3, LRPAP1, BPIFC, GNB2, CACNA1A, WFDC3, RPH3AL, EDN3, RIBC2, LRTM2, C7orf57, IRX5, PIK3CD, SYPL2, PDIA4, PENK, NDUFA10, CDYL, CRX, ABCG8, IRX4, RNASEH2C, SLC8A2, WDR5, PID1, ABLIM3, TJP3, GDF6, MAG, ATP8A2, FBN3, TRIB1, SIGLEC7, SLC7A7, NMNAT2, PRR18, RIN3, NSG1, FANCC, NR4A2, PARVG, TBXAS1, FRG1, ASS1, CSF3R, ZBTB43, FLT3, MYCBPAP, MAB21L4, GLP1R, ZNF536, TNS4, TLR5, SELP, SLC5A11, GOLT1A, SMIM20, SDK2, RAP1GAP2, STX11, SIRPA, CAPN13, SHISAL1, PDCD5, NTRK1, FGF23, WNT9B, TIPE1, SLC6A7, ARID3C, MSX1, AGAP2, NCKAP5, SLAMF8, PPP2R2C, BOK, SIX3, TSPAN17, RESP18, TMEM266, ANO1, C2orf72, ANO2, TRH, LAIR1, KLK1, FAAH, GPX6, GATA6, USP29, CROCC, XKR6, KHDRBS3, A4GALT, TMEM125, CHCHD6, DAB2IP, CD3E, NPAS1, SLC6A19, AAR2, PLXNC1, PNPLA1, CRACDL, ERICH5, ADARB2, IMPDH1, PDE3A, SLC12A7, RSPH14, ODC1, GRAMD1B, SDHAF1, BCL11A, SBK1, TLCD3B, SLC6A20, KCNS2, PRKAG2, IQSEC1, DOK2, CD1D, HYDIN, STC2, LGR6, DOC2B, LRRC32, ITGA5, HDAC4, PPP4R3A, REG3G, PRELID3B, GRIN2C, SHISA9, ZNF518B, LRRC8E, VRTN, TAFA3, BLCAP, DOCK10, TNK1, WFDC2, SBK2, GTF3A, INSIG2, KCNAB2, GPR35, EIF4E1B, OR6S1, SYNDIG1, ALDH3B2, C1QB, ALDH1A2, CACNA1C, STMN2, SPTBN4, MLPH, TGM3, RASAL1, PTPRD, ZBP1, CRY1, VSTM2L, RTN4RL2, FGF4, DPEP1, GPATCH2L, RTP4, MSC, HSPH1, TBC1D16, MIB2, RRAD, MYO18B, TRAPPC9, C3orf18, TRMT44, FLT1, PDZRN3, L1TD1, IGLON5, HOXA1, LHFPL4, AGTPBP1, FGR, CADM1, FBP1, LPO, GLB1L3, KIF26A, CHP2, URB2, GCK, LSM14B, WDR59, CRYBA2, SCUBE1, NRTN, STC1, ZKSCAN7, VPREB1, ERG, GLI1, ZNF184, BMP7, CATSPERQ, TMEM74B, MAFK, MICOS10, CDC20B, CACNA2D4, KRT74, SPTB, NEURL3, CACNA1I, FIBCD1, LDLRAD1, AGAP1, MAST2, FSCN2, RADIL, CEP170B, LRRC74A, SUMO3, GBX1, DEF6, PANX2, MICB, PRSS1, CPNE9, CMTM8, IRX3, PSD2, DCC, TMEM233, PRDM16, DBX1, KCNH2, SLC2A5, SLC4A11, HLA-C, TRPV4, LYZL4, ELAC2, NBPF3, MRM1, HLA-DOB, APOB, TGM6, MAD1L1, ELN, SLC15A1, TMEM65, WDR97, OTOP3, SNAI3, FOXC1, PDZK1IP1, MPO, FBXO2, DLK1, ACTBL2, NEFM, POP4, TMEM179, CA7, SST, TPSD1, MRPL36, PLXNA2, PSMB4, TNFRSF8, ZFP64, SMAD2, CELF5, ZNF287, ANO7, OXGR1, ORMDL3, MCF2L, CALN1, MSX2, ACTR3B, KRT77, RFX2, ATP2C2, NEUROD2, NDRG4, XPO6, C3, CIMIP2C, FBXO25, ITPRID1, PTPRT, SLC6A16, KCND3, SOST, SLC4A3, TMEM130, HIF1AN, JARID2, ELF5, TRPV5, TRPM6, PLXDC1, RAPGEF1, RGPD3, FOXP1, TRIM62, FOXI2

Column: oncotarget-06-5369-s007.xls-Sheet1-Supplementary_Table_7_Bivalent_genes_found_in_more_than_4_of_8_GSCs
Caption: 10 kb of each other in at least 4 of the 8 GSC lines (**Supplementary Table 7**)
Genes (295): INSIG1, MAP2K3, SMARCD3, VSTM2A, LHX4, MYH10, EGR4, ROBO3, CFAP77, CUX1, ZDHHC4, KCNN3, FSCN3, CTNNBL1, PAX2, RP9, SDK1, LHX1, ZBTB16, GIPR, C8orf33, OR1F1, CLDN9, NTF4, FRG2C, ERICH1, BMP6, PDGFA, NXPH4, NBPF15, SP7, YTHDF1, UBE3C, IFT22, GPATCH2L, SHANK1, MNX1, GALR2, FOXK1, LRP2, MUC12, FOXA3, GATA6, FADS6, KCNA4, NAT16, CATSPERD, MICALL2, PIANP, ATCAY, PSMB4, ARL5C, GRID2IP, AUTS2, CEP85, KCNK6, CFTR, NAA11, LEMD3, CAMK1D, SAMTOR, TAS1R1, TMEM132C, RBM19, RPH3A, TRIM27, TMEM72, IFT56, UNCX, ATG101, KCTD15, SFSWAP, FICD, CTU1, SSU72, SAP130, WNT2, FAM89A, PRR15, UMPS, PRDM13, KCP, GSC2, ECE2, CD70, EOMES, SPIB, EEPD1, MEIS1, ZNF12, VPS37D, FEZF1, ACTL6B, FOLR2, HIF3A, TSNARE1, KIF26B, KCNG2, ADAR, LANCL2, SKOR1, ARPC2, LRRC59, OS9, CACNA1C, ATP4A, STK35, KLF1, PAX5, MSH6, DAP3, HOXB6, CBX7, CEACAM18, HES3, MCF2L2, SYT5, SLC17A7, HOXA3, HAPLN4, TCAF1, ADAMTSL5, SKAP2, DQX1, PAIP2B, DEDD2, PLXDC1, ACE, PPP1R12C, ADAMTS10, FOSB, WDR5, CA4, HCK, EN2, CACNG8, OSR1, EPO, PDCD5, PDRG1, TMEM250, CCZ1B, MMEL1, MARCHF4, CADPS2, B4GALNT1, CSNK2A1, PARP8, ITGAM, CCDC66, CELF5, CCND2, HLX, SP8, CASZ1, RCSD1, SRSF6, SYPL2, POP7, CBX4, ZFP41, SPRY3, ZNF467, RAB19, MMD2, CCNO, CATSPERG, JAK3, POP4, CBX8, TBC1D15, CD8A, GLI1, AGAP2, DENND1C, DUSP22, FCGBP, ZMYND15, MRPS33, NRDC, ACTN3, NPTX2, PTPRU, SIX3, PNPT1, MED6, RPL38, USP14, SCAND3, ALMS1, MORN5, CALN1, CRYM, ZNF746, EVX2, TFAP2A, LRFN3, ARHGAP9, COL26A1, PRKCG, HOXB9, SLC35C1, ACHE, CRLF1, GALNTL5, KCNC3, CEACAM20, MVK, USP42, SLC19A1, GNB2, ZNF229, MS4A8, FLI1, GRB2, MCEMP1, HSD17B12, KCNN1, ZNF221, PRSS33, LGI3, LAMB1, MUC4, VAMP8, GATA2, ISOC2, EPHB3, FOXJ2, TCF3, FBXO21, SOX11, ARHGEF1, MECOM, CCDC136, TNNT1, HAP1, ITGAL, EIF4EBP1, NOTO, TMEM243, GRM8, ATG4D, YBX2, ITGA5, ZNF543, TTLL6, HIGD2B, ARID3C, SHISA7, CFAP57, ANKRD30BL, TAFA2, CELF4, PDE4A, CCNE1, BDNF, ALOXE3, PTPRN2, DPM3, ACAP1, EVI5L, CDC27, ATG9B, WNT16, PPP1R3A, BSN, TNRC6C, HOXC11, FITM2, RNF39, TLX2, PDK4, IGFN1, PER2, XKR7, SND1, TBX3, RTN4RL2, GPR4, BICDL2, LHX9, MEFV, SLC5A5, PPP1R1B, GSDMA, TRIM28, EMC10, OASL, PRRT4, TMEM130, TRPV3, SLC8A2, SCRT1, CARD11, GPATCH8
